Paper: PMC11637433
Source: Rummagene, which extracts columns of genes from supplementary tables. Genes are given as human symbols even where the study used another organism, and not in the table's order.

Column: ppat.1012766.s006.xlsx-Sheet1-Unnamed_1
Genes (55): ACTB, PDIA3, MYH9, UBAP2L, MGAT2, SEC23A, PDIA6, HSPA1A, ACSL4, DNAJB1, SRSF2, DDIT3, ACACA, RRP7A, ARF4, HNRNPA1, ACTG1, EIF3A, TUBA1C, EIF4G2, G3BP2, FASN, SOAT1, EIF4G1, HSP90B1, SAR1B, TIA1, SEC31A, MYH10, EIF2AK3, SURF6, SOAT2, ACSL3, CALR, ATF6, B4GALT1, CANX, ARF1, SCD, HSPA5, G3BP1, DGAT1, MYO18A, DDX3X, ZCCHC3, LARP4, SRSF1, CAPRIN1, PABPC1, UPF1, MGAT1, XBP1, UGGT1, PABPC4, STT3A
